Paper: PMC6781647
Source: Rummagene, which extracts columns of genes from supplementary tables. Genes are given as human symbols even where the study used another organism, and not in the table's order.

Column: ol-18-05-5043.nxml--Gene_symbol
Caption: 35, and carcinoembryonic antigen-related cell adhesion molecule 7 gene (CEACAM7; degree, 34), among others (**Table III**)  Degree value of ten key genesCA2GUCA2ACEACAM7MMP7SLC4A4CA12GCGMS4A12CA1CLCA1
Genes (10): SLC4A4, CA12, MS4A12, CEACAM7, GCG, GUCA2A, CA2, CA1, MMP7, CLCA1
